Gene lists read by software from the paper's tables and supplementary files (Rummagene). Names were converted to human gene symbols, whatever the organism studied; row order is not kept.

Genes (560): HLA-DPB1, LILRA5, CCL2, TXN, FN1, DNAJB1, HLA-DRA, GNB4, CST6, GBP4, TPPP3, CCND1, HMGB3, RGS1, ISG20, THBS1, ANXA2, ACP5, IER3, RETN, GADD45B, BIRC5, TROAP, INHBA, TOMM40, NAF1, DAB2, S100A1, C1QC, CTSV, C1QA, LIPA, SCIN, CA2, HSPA1A, PLIN2, CD14, CCL18, NLRP3, CTSB, RIPK2, RHOC, LAMP3, TNFSF9, NMB, TMEM70, ALDH2, IFI44L, RNASE11, TENT5A, NUSAP1, ADA, S100A9, TMEM176A, GPNMB, GPX3, SLC39A8, LMNA, THBD, TUBB1, NR1H3, TIMP3, LHFPL2, ALCAM, HTRA1, ID2, PTGS2, TRPM2, DNAJA4, RNASE1, CCL20, HSD3B7, CALHM6, CD300E, HLA-DQB1, PTX3, SERPINH1, FCGR1A, CSTB, CXCL2, TCOF1, MMP2, VSIG4, PLPP3, P2RY11, CD68, GBP1, GK, AKR1B1, MYL4, COXFA4L3, MGST1, C3, FBP1, CXCL3, HSP90AA1, CYP27A1, EREG, RPS4Y1, PHLDA2, CD74, RGS11, HSPA5, CPVL, SERPINF1, HERPUD1, CKS2, DLGAP5, MT2A, PPARG, CTSZ, MACC1, CFP, ANKH, RAB13, PMP22, IFIT2, YWHAH, OASL, DUSP1, S100A12, CREM, HMOX1, KPNA2, TFRC, NUPR1, PLA2G7, DUSP6, EMP1, AVPI1, PADI4, CCNB2, DST, FDX1, CTSD, S100A13, TNFRSF4, MMP7, CXCL11, LPL, DUSP22, CD81, CCL7, SIGLEC10, CLEC11A, CCL3, GLIPR2, FMNL2, MRC1, LGALS2, MS4A4A, ZNF503, PCNA, EIF4A3, TNF, CAV1, FGL2, SDF2L1, EVI2B, LGALS1, SLAMF8, DDIT4, CD9, F13A1, PRPF40A, ALAS2, C11orf96, FCGR2B, IDO1, APOBEC3A, TCF4, MAFB, SLC40A1, PTMS, VIM, AREG, GPR34, CLEC4E, CD163L1, HBB, TREM2, HAMP, GM2A, RGS16, LYZ, SOCS3, GSN, MRAS, EGR1, SERPINE1, HSPD1, CXCL1, TYMS, GPR84, SEMA6B, CES1, DNAJB12, TCEAL9, CHML, TUBB, TUBA1C, PSAP, KIF20A, C2, NR2F2, ZNF331, AXL, CD80, SLC1A3, CXCL8, IER2, CCL21, HMBS, TAMALIN, CLEC10A, MGST3, HBG2, LDHA, PDK4, MANF, TPM1, SDC4, STMN1, TGFBI, HMMR, TM4SF19, IGSF6, IFI30, CPM, ID3, TMIGD3, IGFBP4, BAG3, SNCA, TUBA1B, FUCA1, FABP3, MGLL, CD276, MSC, CHI3L1, PRDX1, ATF3, COLEC12, HPGDS, IER5, MELTF, CA1, CADM1, FCGBP, HSPH1, JUN, CALR, MFSD12, MDK, NRP1, HLA-DPA1, FAM111B, ID1, PLTP, SERPINB2, SELENOP, KLF4, HMGB2, LTC4S, LYVE1, DUSP2, CSF1, APOE, IGF1, GATA3, ABCA1, G0S2, VMP1, HBA2, PTTG1, HLA-DQA2, ST14, CGA, VCAN, CXCL10, SDSL, SAP30, HLA-DRB5, PHACTR1, CENPF, RGCC, SCARB2, GAPT, AKAP12, LRP1, PHLDA1, TCF7L2, NCAPG2, RND3, NR4A3, GLA, IL1B, CD151, SLC43A3, ARID5B, HES4, FCGR3A, PCLAF, VAMP5, EBI3, ZFAND5, LGALS12, MYO1E, CDA, IL1RN, PLK2, CYP1B1, GADD45G, PLAC8, MARCO, ATF5, CCL3L1, GCHFR, DEPP1, DHRS9, CLSPN, AKR1B10, PKMYT1, IRF8, PPP1R14B, ZNF703, APOC2, EGR2, CDK6, CENPA, MFAP5, ENPP2, GPAT3, TREM1, FFAR2, MX1, CXCR4, IFT25, PLD4, POLR3G, ADORA3, TAL1, GYPA, NCEH1, IFIT3, CDK1, SNX10, ISG15, DNAAF1, TNNT1, QPRT, VEGFA, GAL3ST4, KCNMA1, TIMP1, S100A10, SLAMF7, STAT1, IL10, MYH10, CD52, LRG1, S100A8, HERC5, HBM, THAP2, FABP5, HELLS, STAB1, PLAUR, TNFSF10, APOC1, HSPB1, MT1X, ANKRD22, HSPA1B, ARRDC3, IL18, CAPG, CHMP1B, PLD3, SPINT1, GADD45A, SLC25A37, TSC22D1, HLA-DRB1, EGFL7, PAGE4, GLUL, MARCKSL1, ADGRE2, CXCL9, NPL, IL2RA, C1QB, GBP5, HMGA1, PPM1N, ENO1, FPR3, GPR183, PMAIP1, NCF1, CD69, MAF1, TK1, RMDN3, CRIP1, RSAD2, IL32, TOP2A, MMP19, LGALS3BP, CD40, FOLR2, AQP9, EFL1, ANPEP, MAF, KCNN4, RALA, IFI27, HGF, TFPI, IFITM3, MKI67, FOS, FAM20C, MATK, DNAJB11, HLA-DMB, HSPA6, CTSC, INSIG1, PDLIM1, HOGA1, HAPLN3, HJURP, MYC, HP, OTUD1, PRDM1, CLEC5A, GRN, DUSP21, A2M, ANXA1, CPEB4, LTB, PCDH12, NME1, SDS, AHSP, F3, GALM, TUBB6, LILRB5, IFI6, TBL1XR1, PPA1, CEBPA, FSCN1, P2RY13, CH25H, ABCG2, CD63, MSR1, MCEMP1, SLC44A1, CYTL1, WARS1, CDKN1C, IL4I1, CCL4, RASGRP3, LGMN, CCL5, CEBPD, KLHDC8B, LTA4H, TSPAN4, SCN9A, PDGFB, H1-2, ZFAND2A, ALDH1A1, NRG1, PRDX2, H1-0, IL3RA, SDC2, OAS1, CDCA3, IER5L, ADM, EPSTI1, HSPA8, SRM, LY6E, DNASE2, CITED2, CCL22, HLA-DQA1, S100A11, UBE2C, ALOX5AP, OLFML3, FNIP2, FABP4, SERPING1, NET1, CD38, H4C3, CD72, LAP3, GDF15, FRMD4A, DUSP11, RAB7B, SEMA4A, ATP1B1, TMT1B, SPP1, NCAPG, CX3CR1, HLA-DOA, SGK1, NRP2, MT1G, HS3ST1, SLC16A10, TUBA4A, SLCO2B1, CD163, RHOB, ITM2C, RGS2, CTSL, CCL4L2, IFIT1, OSM, CSRP2, LGALS3, CCL8, RGS21, TMEM176B, ABL2, GAS6, FCN1, HBEGF, DDX3Y, C3AR1, DNAAF11, PTGES, ACKR3, CD36, CAMK1, PLAU, IGSF21
Column: Table1.xlsx-Total_Integrated_Markers-Unnamed_0

Genes (532): ADORA3, CD38, CTSD, TMEM176A, MARCKSL1, SLC43A3, PRDM1, CCL5, GLIPR2, HMOX1, FCGR2B, CCNB2, H1-2, VAMP5, CCL3L1, LGALS3BP, PHACTR1, GPR84, FNIP2, THAP2, NRP1, TCF4, SERPINF1, FABP5, CCL3, PPP1R14B, EMP1, TCOF1, TAL1, DEPP1, APOBEC3A, C11orf96, MT2A, VEGFA, GADD45A, PLTP, C3, LYVE1, AHSP, IL2RA, INSIG1, DNAJA4, PDLIM1, S100A11, TOP2A, LMNA, CAV1, ARRDC3, STMN1, GALM, GPX3, SDC4, CST6, FAM111B, HLA-DRA, CGA, PDK4, STAB1, CXCL9, HMGB3, RGS16, CREM, EREG, GPR183, IL18, ANKRD22, HELLS, NUSAP1, CENPF, RHOC, PTX3, OAS1, LGALS3, TIMP3, IDO1, TROAP, LILRB5, APOE, TPPP3, SEMA4A, CXCL2, SDC2, NME1, MFAP5, GADD45B, ITM2C, GLA, GNB4, SERPINH1, HBB, HERC5, HLA-DRB5, HAMP, ANPEP, RGCC, PTTG1, FCN1, CCND1, PCDH12, RPS4Y1, RGS2, FN1, PLA2G7, ENO1, GATA3, CALHM6, TK1, GDF15, IFI30, TNF, IFI6, FOS, RALA, TNFSF10, CD9, OTUD1, GCHFR, TUBA4A, VIM, PPARG, GADD45G, RIPK2, PLAUR, CD163L1, ABCA1, ATF3, HLA-DQA2, CEBPA, TENT5A, CHML, GPR34, MMP7, HLA-DPB1, SLC25A37, G0S2, OASL, FBP1, PCNA, CTSZ, PTGS2, PTMS, CXCL1, IFI44L, IFI27, DHRS9, TNFSF9, IER3, CD80, PRDX2, PTGES, IER2, IRF8, CALR, IFIT1, RNASE1, PPA1, HES4, HBM, HSPA1A, FDX1, CCL4, DAB2, TUBA1C, RASGRP3, LTB, KLHDC8B, RSAD2, SPP1, CCL20, H1-0, FSCN1, GK, FCGBP, NR4A3, NAF1, MMP19, SCN9A, ALDH2, TUBB, TMIGD3, GRN, CXCL11, NMB, RAB13, EGR1, CXCL10, SLC40A1, MELTF, TCEAL9, SEMA6B, NLRP3, RAB7B, ID1, TPM1, SGK1, GBP4, CTSC, VCAN, CD72, TM4SF19, IL32, PLPP3, PLD4, CCL7, EGR2, GBP5, RHOB, HMGB2, SNCA, RMDN3, EGFL7, PLIN2, ALDH1A1, MRAS, PLAU, TYMS, C3AR1, SLCO2B1, S100A1, PHLDA1, CLEC4E, AKR1B1, MDK, ADM, TCF7L2, MX1, HLA-DOA, CD69, CD52, PHLDA2, CD36, LTA4H, CSF1, P2RY13, S100A8, CLEC10A, CD276, ZNF331, CPVL, HMMR, DNAAF1, TMT1B, CD300E, NRP2, GPAT3, IER5L, OSM, ZNF503, CRIP1, DDX3Y, LYZ, CLEC5A, SAP30, CCL2, SOCS3, MYC, H4C3, CD163, HMGA1, NCAPG, TFRC, CCL18, GBP1, MAF, HSPA6, CHMP1B, GLUL, BIRC5, ID2, EBI3, PLD3, DNASE2, STAT1, CXCL8, TSPAN4, CA1, KIF20A, HSPA5, HJURP, F3, HSP90AA1, ATP1B1, NRG1, CHI3L1, RND3, MKI67, GAS6, LIPA, NCEH1, PMAIP1, HSD3B7, F13A1, ATF5, CSTB, LILRA5, LGALS2, TNNT1, ABL2, SDF2L1, HTRA1, CDKN1C, INHBA, DUSP1, RETN, PPM1N, SERPING1, FUCA1, ALAS2, HP, SRM, HERPUD1, HLA-DRB1, HSPA1B, GSN, TREM2, CPEB4, NPL, CD14, LHFPL2, APOC2, DNAJB1, PCLAF, CSRP2, MYO1E, ACKR3, SDSL, CTSL, IFIT2, SCIN, DST, CAPG, GM2A, APOC1, FOLR2, FGL2, GAL3ST4, HLA-DMB, AXL, MYH10, LPL, TREM1, ACP5, MAFB, GPNMB, TOMM40, COLEC12, AVPI1, NR1H3, FABP4, A2M, NUPR1, THBD, TXN, S100A10, RGS1, HSPA8, SLC39A8, JUN, PLK2, TNFRSF4, MANF, IL10, ALCAM, MACC1, CDK1, SPINT1, C1QC, ISG20, PKMYT1, CX3CR1, HSPB1, PLAC8, CLSPN, ADGRE2, CAMK1, CPM, LRG1, CENPA, LAP3, ID3, CD63, NET1, ST14, SERPINE1, LAMP3, HLA-DQA1, CDCA3, CYP1B1, FCGR3A, CXCL3, SLC1A3, CDK6, CITED2, HLA-DQB1, LDHA, CD68, MATK, CCL4L2, NCF1, SLAMF8, MRC1, HSPD1, TGFBI, DUSP2, CD74, VSIG4, IL1B, PAGE4, AKAP12, SELENOP, KPNA2, HSPH1, MYL4, CTSB, HGF, MT1G, ALOX5AP, NR2F2, CD151, CXCR4, LGMN, TMEM70, KCNMA1, ANXA1, AQP9, FPR3, MARCO, ZFAND5, ARID5B, CA2, SERPINB2, QPRT, WARS1, UBE2C, THBS1, IFITM3, IGSF6, CD81, HBG2, TFPI, DDIT4, IER5, MFSD12, SIGLEC10, IFIT3, LY6E, DUSP6, FFAR2, HLA-DPA1, FRMD4A, CLEC11A, CKS2, SLC16A10, MMP2, IL3RA, TIMP1, C1QB, CYTL1, IL4I1, KCNN4, CADM1, TSC22D1, CYP27A1, ENPP2, PMP22, FCGR1A, ZNF703, CD40, PADI4, IGF1, TUBA1B, FMNL2, CH25H, GAPT, MSR1, EIF4A3, VMP1, TUBB6, HPGDS, FABP3, CDA, PSAP, SDS, ANXA2, ABCG2, MGST3, GYPA, FAM20C, MCEMP1, SLAMF7, ADA, LTC4S, COXFA4L3, S100A12, CES1, LGALS1, SCARB2, AREG, DLGAP5, EPSTI1, KLF4, CEBPD, MT1X, IGFBP4, ISG15, HMBS, HBEGF, YWHAH, ZFAND2A, OLFML3, S100A9, PDGFB, MGLL, IGSF21, MSC, ANKH, HS3ST1, C1QA, SNX10, IL1RN, MS4A4A, HAPLN3, CCL8, PRDX1, MGST1, P2RY11, C2, HBA2, TMEM176B, CFP, TAMALIN, BAG3
Column: Table1.xlsx-Total_Integrated_Markers-gene

Genes (226): MADCAM1, PDPN, FZD4, KDR, TMSB15B, ITGB7, CCAR1, MGAT5, ELANE, HAS2, JAML, MDK, THBS1, SMIM22, ELP5, FERMT3, LAMB1, IL1B, BCAR1, AIMP1, SEMA4D, CXCL16, CCL11, KITLG, CLDN1, TNFSF18, WNT5B, SPRY2, PDGFB, CDH13, SDCBP, SNAI2, PTPN22, ONECUT1, ADD2, SEMA3F, SUN2, RACK1, RDX, BMP2, PPP3CA, CXCR5, B4GALT1, DAB2, EPHA1, ANGPTL3, PF4V1, PIK3CD, SMPD3, EGF, CNR2, SACK1H, CCR1, PTN, MYOC, TWIST2, FER, CARMIL2, MIA3, SEMA6D, ATP8A1, F2RL1, MAZ, LYN, GPER1, CLDN3, SELPLG, CD151, MMP7, RABGEF1, SEMA3C, CCL26, ITGA9, AKT2, MMP14, RIPOR1, STX4, HSPA5, CCN1, NTRK3, TGFBR1, ADA, CLDN4, RHOD, TRIM32, IRS2, CXCR3, F2R, FUT7, ACTG1, SEMA3G, SPAG9, ADAM17, PDGFRB, ADORA1, ZNF268, SPHK1, PDGFRA, SLIT2, ACVR1, FOXF1, INSR, ACTN4, ADAM10, ROCK1, PDGFA, CCL7, ELP3, EDN3, ARHGEF39, NUMB, SEMA3B, FOXJ1, GPNMB, DDRGK1, CD34, CRK, MYO1C, ADAM9, FGF1, CDH5, IL33, TRADD, PLAU, GPSM3, PAK1, GRN, BMP4, ITGB3, IL16, ICAM1, NCKAP1L, FAM89B, SELP, NTF3, MSN, NOTCH1, HRAS, CEP43, TIAM1, XBP1, ITGA6, SELL, FAM110C, COL1A1, DBH, ADRA2A, VSIR, ATM, ELP6, RRAS2, EGFR, PIK3R1, CEMIP, PTP4A1, ONECUT2, LGR6, CIB1, ANXA1, VEGFC, EDN2, LRRC15, CSF1R, ITGAX, LEF1, LAMC2, HGF, PTK2B, PODXL, PLEC, SH3RF2, SEMA5A, MMP9, EPHA4, IL4, WNT11, TGFB1, CPNE3, MYADM, RET, ROR2, HBEGF, HOXA7, CLEC7A, PECAM1, CSF1, SYNE2, IGF1R, VIL1, SNAI1, ADTRP, ITGAV, EDN1, CBLL1, PDCD10, MYLK, S1PR1, NKX2-3, F7, PRKCA, GPR183, SMO, STAT3, INSM1, SOD2, PF4, CARMIL1, FERMT2, EPHB2, IGF1, FLT1, FGR, CTSH, NEDD9, PDE4B, GCNT2, EPHA2, TNF, APC, AIF1, CORO1A, GRB7, ITGA7, ZNF304, ROCK2, GPR18
Column: Table2.xlsx-Module_Scores-Unnamed_1

Genes (188): CCL4, GNG3, RELA, WASL, WAS, GNG4, CCL25, BAD, SRC, RAP1A, PIK3R5, CCL3L3, CDC42, PREX1, PLCB1, CCL16, GRK1, GNB2, PLCB4, ADCY8, CCR1, RAC2, PXN, CCL15, CCL28, STAT1, GNAI2, STAT5B, CXCR1, BCAR1, CXCL11, CCL5, CXCR6, RAP1B, PAK1, ITK, GNB3, CCL1, CCL22, DOCK2, AKT1, CCL24, CCL2, PPBP, ARRB1, NCF1, SHC4, CXCR4, CCL3, HRAS, CXCL16, CXCL2, GRB2, GNG2, PIK3R2, CCL7, CXCR2, PTK2B, PRKACA, PLCB3, GNG11, CXCL1, IKBKB, STAT2, VAV2, ADCY7, CCL21, PF4, PIK3CG, AKT3, CCL18, CHUK, ADCY6, MAP2K1, GSK3B, ROCK2, CXCL13, CCL26, PRKCZ, FGR, MAPK1, PLCB2, RAF1, PIK3R3, GNAI1, GRK6, CCL23, CXCL5, GRK5, PRKACB, CCL13, RHOA, ROCK1, PIK3R1, NFKB1, CCR10, BRAF, GNB1, ADCY2, SOS2, NFKBIB, PRKACG, RAC3, NRAS, GNGT2, CCR5, CXCL9, ARRB2, GNG10, GNGT1, CXCL3, CXCL8, CCL8, CRK, CCR3, NFKBIA, PIK3R6, CCL11, PRKCB, ADCY5, VAV1, CXCR3, CCR8, GNB5, GNG5, GNB4, SHC1, GSK3A, CX3CL1, GNG8, HCK, CXCL12, KRAS, MAPK3, JAK2, CCR4, PIK3CD, PIK3CB, TIAM1, PARD3, XCL1, CCR9, CRKL, CX3CR1, GNG12, CCL19, CCR7, ADCY4, GRK3, CXCL6, CXCR5, STAT3, VAV3, CCR6, FOXO3, PTK2, RASGRP2, LYN, CXCL10, GRK7, ADCY9, CXCL14, CCL4L2, AKT2, IKBKG, SHC2, SOS1, PRKCD, ELMO1, CCL17, GRK4, GRK2, CCL20, CCL14, ADCY1, XCR1, CCR2, PIK3CA, ADCY3, GNG13, GNG7, SHC3, PF4V1, RAC1, CCL27, GNAI3, JAK3, XCL2
Column: Table2.xlsx-Module_Scores-Unnamed_3

Genes (148): ATP6V1G2, COMP, VAMP3, TUBA4A, HLA-DPA1, MBL2, ATP6V1E1, HLA-DRB1, TFRC, HLA-DQB1, ITGB1, ITGA2, HLA-F, DYNC1H1, ATP6V1A, TUBB2A, TUBB3, TLR2, TUBB, TUBA8, FCAR, COLEC11, MARCO, ATP6V0D2, SEC22B, CALR, HLA-C, HLA-DQA2, FCGR3A, RAB7B, HLA-A, PIKFYVE, HLA-DQA1, SEC61G, RAB7A, TAP2, THBS1, STX7, ACTG1, THBS3, ATP6V1E2, HLA-G, ATP6V1F, ATP6V1G1, HLA-DOA, OLR1, SFTPA2, EEA1, ITGAV, CLEC4M, HLA-DRB5, SEC61B, M6PR, TUBA1A, ATP6V0A2, TUBB4B, ITGAM, TCIRG1, TAP1, ACTB, ATP6V1C2, SCARB1, PIK3C3, CD14, CORO1A, ITGB3, FCGR3B, DYNC1I2, TUBAL3, SEC61A2, RAC1, DYNC1LI1, HGS, ATP6V1C1, ATP6V0B, TUBA3E, MRC2, STX12, ATP6V0E1, ATP6V1G3, TUBB4A, HLA-DMB, ATP6V0D1, ATP6V1B2, TUBA3C, DYNC1I1, ITGB2, TUBB1, CANX, THBS2, LAMP2, C3, MRC1, CD36, NCF4, CTSL, ATP6V1D, DYNC1LI2, TUBB6, PLA2R1, ATP6V0A4, COLEC12, CLEC7A, CYBB, ATP6V1H, TUBA3D, ITGB5, MPO, SEC61A1, TLR4, NCF2, TLR6, TUBB2B, CYBA, ATP6V0E2, STX18, TUBA1C, MSR1, ATP6V0A1, THBS4, C1R, ATP6AP1, NCF1, HLA-B, RAB5B, HLA-DOB, HLA-DRA, LAMP1, RAB5A, HLA-DMA, ATP6V0C, DYNC2H1, HLA-DPB1, FCGR1A, RAB5C, HLA-E, SFTPD, ATP6V1B1, FCGR2B, RILP, FCGR2A, CD209, NOS1, ITGA5, TUBA1B, TUBB8, CTSS, SFTPA1
Column: Table2.xlsx-Module_Scores-Unnamed_5

Genes (102): MAP2K4, MAPK9, CCL4, TLR8, CD14, PIK3CB, TLR5, IL1B, JUN, RIPK1, MAPK12, IL6, TLR2, IFNA1, IFNA5, TLR9, IFNA10, CCL3L3, TLR3, TIRAP, FOS, IFNAR1, CTSK, MAP3K8, STAT1, MAP2K3, TICAM2, MAP2K6, CXCL10, IRAK1, PIK3R2, IRF3, PIK3R3, MAPK11, IRF5, IFNA14, IFNA13, MAP2K7, FADD, PIK3R1, TRAF6, RAC1, CD86, IFNA4, AKT3, TAB1, MAPK8, AKT1, RELA, IKBKG, PIK3CA, TNF, IL12A, CD80, IRAK4, CCL5, MAP2K2, MYD88, MAPK1, MAP2K1, AKT2, TLR1, IFNA7, TLR7, MAPK10, NFKBIA, CHUK, TLR6, CASP8, CCL3, IFNB1, CXCL11, LBP, CD40, IRF7, TOLLIP, CXCL9, SPP1, NFKB1, TBK1, IL12B, CCL4L2, TAB2, MAPK3, TRAF3, IFNA17, LY96, IFNA21, IKBKE, TLR4, IFNA16, MAPK13, PIK3CD, MAPK14, TICAM1, IKBKB, IFNAR2, IFNA6, MAP3K7, IFNA8, CXCL8, IFNA2
Column: Table2.xlsx-Module_Scores-Unnamed_7

Genes (365): HMGB1, FCER1G, FGF1, CLDN4, ADRA2A, ARFGEF1, PLAUR, JAK2, PROCR, PAK1, RAB3A, ITGB1, F2, F2RL3, DTNBP1, SLC6A4, POU2F3, ERBB2, NOTCH2, GATA4, GP9, MAP3K1, ADIPOR2, PIP5K1C, AJAP1, CCN4, PTPN6, NPR2, RAB27A, KNG1, EXT1, SERPINC1, LYST, SRSF6, FOXA2, CORO1B, GP6, CHMP6, ADAMTS13, F11R, CARMIL2, MIA3, SNAI2, SYT11, HPS4, ADAMTS18, FZD7, PROZ, ANXA8, VIL1, FERMT1, SCRIB, EVPL, FGL1, F2R, ACTG1, CXCR4, SERPINE2, ARHGEF19, CELSR1, CTSG, PDCD10, ANO6, SDC4, DRD5, IGF1, ADRA2B, SERPINE1, C1GALT1C1, VANGL2, BLOC1S4, PROS1, WNT4, PRSS56, DCBLD2, XBP1, P2RY1, KRT6A, IL6, CLDN1, HPS1, TPM1, FER1L5, F2RL2, LYN, ACVRL1, SH2B3, IL1A, TBXA2R, VPS4A, PTPRJ, CADM4, PLAU, CCN1, FBLN1, PTEN, PROC, YAP1, RAP2B, ARL8B, ADTRP, FZD6, FGF10, KANK1, ARHGAP24, LNPK, SYK, PTGER4, SYTL4, SRF, CLEC10A, EMILIN2, TXK, SELP, PLPP3, FGF2, SERPIND1, B4GALT1, S100A9, NBEAL2, PTK2, HGFAC, UBASH3B, ANXA6, F12, KDR, TSPAN8, CFH, F9, CLEC7A, PLEC, FN1, BLOC1S3, PRKCD, PDIA4, WNT5A, FGFR1OP2, CD151, PHLDB2, ANXA1, F7, CHMP7, UBASH3A, PDGFA, CASK, CHMP2B, APOE, SLC4A1, HRG, PLA2G4A, PEAR1, CAV3, WNT7A, PARD3, MUC16, TSPAN9, CRK, PRCP, AXL, SERPING1, CXADR, TREML1, F3, CHMP5, REG3A, MYOF, TOR1A, FKBP10, CHMP4C, CCL2, CLASP1, F5, GNA13, TFPI, STXBP1, COMP, DDR2, VPS4B, VPS33B, CHMP1B, NDNF, C1QTNF1, TUBB1, ST3GAL4, ENTPD1, GPX1, PPIA, SMAD3, SERPINA10, DUOX1, ALOX12, GPR4, CAV1, ENTPD2, VTN, MYH10, ITGB6, MFSD2B, ALOX15, GNAQ, PDIA2, CLDN19, ADRA2C, WNT3A, GRHL3, AGER, FLNA, IL6R, GATA1, FGA, BLOC1S6, CDKN1A, CCM2L, AP3B1, HIF1A, GAS6, AHNAK, MRTFA, TAFA5, TNF, PLG, PECAM1, VEGFA, HMOX1, TIMP1, TPSAB1, SCNN1B, PRDX2, TEC, MERTK, DMTN, TSKU, ARHGAP35, P2RY12, STXBP3, PTK7, PRKG1, PDPN, GATA2, ENPP4, PDGFRA, NOG, TYRO3, CLDN3, CLASP2, ENG, SMPD1, GP1BA, MACF1, CD44, AQP1, ALOX5, HNF4A, INSL3, FGB, TMEFF2, PPARD, DYSF, SHH, LRG1, CNN2, MSX2, MYH2, F11, FERMT2, MPIG6B, HPS5, ITGB3, DSP, SLC12A2, MTOR, JAML, FGG, TLR4, FERMT3, SCNN1G, CD40LG, CHMP4B, MYOZ1, NFATC1, CD36, MYH9, SERPINF2, SMOC2, HPSE, ANXA2, FNTB, P2RX1, GNAS, VKORC1, TRIM72, DDR1, TNFRSF12A, CD109, PRKCA, CFLAR, VEGFB, APOH, FUNDC2, WFDC1, MMRN1, BNC1, F8, PLEK, EPPK1, REG3G, DUOX2, MMP12, SLC7A11, F13A1, CASP7, THBS1, HPS6, F10, ELK3, CHMP1A, PRKCE, AJUBA, MYLK, STARD13, PLET1, NRG1, CD9, COL3A1, PAPSS2, F2RL1, ABI3BP, ANXA5, KLKB1, SYT7, GP5, PDGFB, PPARA, TFPI2, FOXC2, PRKCQ, TSPAN32, EVL, CEACAM1, EPHB2, S100A10, NFE2L2, SLC11A1, NF1, HRAS, RREB1, HBEGF, VWF, THBD, NLRP6, CPB2, EPB41L4B, NACA, PIK3CB, CHMP2A, PPL, PLAT, PPARG, CCR2, GP1BB, COL5A1, CX3CL1, F13B, PDIA3, DST
Column: Table2.xlsx-Module_Scores-Unnamed_9

Genes (542): KIFC2, TNFRSF8, SAP30BP, LAT2, IER3, RAB40B, CTNNAL1, SCN3A, MRM3, SYNJ2, TIAM1, EXOSC1, DDRGK1, NUP42, UQCC1, SLC27A3, ERRFI1, COMTD1, FAH, RHOBTB3, BCAT2, HEMK1, EXTL2, DPY19L4, FOXQ1, TRMT10C, LPCAT2, RUNX1, TAX1BP3, MRPS18B, GLRX2, PLA2G4A, FKRP, SLFN11, SMPDL3A, HPS5, SLC43A2, PPP1R16A, R3HDM1, FASTK, ESPNL, RASL10A, SLC9A8, CABIN1, GGCT, ACOT7, TNPO2, NRIP1, WNT5B, P3H2, TACSTD2, GOLGA8B, PGS1, DMXL2, SASH1, KLHL35, NLRP12, FZD1, GPR65, GALNT18, VNN2, TTC14, CCL17, SLC38A6, AUH, TRIM3, CD1E, TP53BP1, SOX8, IL10RB, DPYSL2, THAP12, REEP5, PER2, CLEC2D, MRPS25, PIEZO1, SFXN4, KIAA0513, CRTC2, MAPK9, MAP1A, WDR33, CHD9, TUT4, UROD, MMP12, TRIM36, GRINA, HACD3, SETD3, CRIP1, EPB41L3, NDUFB5, AGFG1, FAM162A, PRKD2, GMIP, JADE1, HPS1, CD1C, TBCA, INVS, ATG7, FAF1, VPS8, SULF2, PDE4DIP, ISCA2, RPL28, GFOD1, MTMR3, ECI2, NDUFA9, AFG3L2, CHPF2, BRMS1, TMX4, GSE1, DECR1, PTK2, NPEPPS, MRPS30, COG5, C3AR1, SEMA4B, RUFY4, HEATR6, UST, PHF2, TOR1AIP1, STK32B, IL1R2, CLIC2, ARHGAP10, CISD1, WDR47, MTX3, S100A8, KIAA1671, SNW1, ARPC2, AFG2B, IMPDH2, RHBDF2, THBS1, CH25H, CREB5, MYO9B, FH, IFNA8, AGPAT4, STAMBP, DUSP6, BLOC1S5, APEX1, DYRK2, MRPL37, MTIF2, NAA50, COQ5, ATP5F1A, DPH5, RAC1, IRS2, TLR6, ETS2, RAB38, RRP8, CTNNB1, CDR2, WNT5A, ATP5PB, GPN1, LRRC58, DAGLA, ANKMY2, DFFB, ZNF142, SDHD, RYR1, ADAM28, DAAM1, NBPF3, IL1RAP, UBL4A, TRIB2, DLST, ZNF296, ANO10, NUDT16L1, HOMER2, DNAJC14, RRP1B, FLOT1, SERPINB2, TINF2, SPN, GK2, CLEC4F, MCTS1, TMEM86B, SARS2, GALNT12, POGK, RPS4Y2, RASAL1, MTX2, DICER1, HMGB3, HIBADH, CYBB, NIPSNAP2, KTN1, PDCD6IP, NOCT, PARM1, TADA1, TAPT1, MAP1LC3C, CDV3, CCDC51, SLC30A9, DTNA, TCERG1, ZSWIM8, PITRM1, DHX16, LIAS, TSLIG1, CBR4, CARD9, EVL, TTC9C, TNIK, DDR1, MOB3B, IL17RB, CIAO2A, TFE3, LGALS2, TOR3A, TNC, FBXO4, PALB2, ARV1, HEG1, NDUFS4, DHRS11, NAALADL1, SETMAR, S100A9, TMEM203, GTF2H1, DENND3, TMEM51, KATNIP, MYOM2, DRAM1, TBX3, ZNF484, PPIL3, SLC11A2, ABCB9, CXCL2, RHBDL3, MRS2, PLD2, RASSF7, PALLD, RAP1GAP, POLA2, MOB3C, DUSP1, CLCN6, MRPL45, SRBD1, CBR3, PPP1R14A, UQCRB, SLC7A7, PDXP, SELENOO, CDKN2D, EGR3, HPSE, CES2, MRPS22, HIRIP3, COX10, NAP1L1, RPL14, POR, METAP2, KIAA0586, NQO2, SDHB, DBT, RFC1, CMTM8, BCL3, PCTP, ZNF32, CHD1L, ZHX2, SERPINB8, ISYNA1, CD300LF, DIAPH1, TMEM185A, OSGEPL1, B3GNT2, TP53INP2, NSMCE1, PILRA, SSH1, UFSP2, IFNAR2, KCNK13, CYTH3, HES6, SUCLG2, CRK, NAGPA, CREG1, MAFG, MEGF9, NDUFAB1, KL, IL27RA, SUCNR1, TLR1, CHI3L2, IFT74, ZNF197, ITPRIPL1, ERMAP, LYPLAL1, LYN, TARP, NTHL1, PCCB, RABEPK, DOCK1, RIC8A, SACS, DNPEP, CPT2, RPL26, RER1, CCDC6, VMO1, DEF8, TIGD5, MRPL18, ABHD10, SLCO3A1, UBL3, ARHGAP23, SOCS1, UQCRHL, MYL12A, SERPINB7, ATP5F1B, LIG4, FAM156A, COQ3, NNT, ANKRD12, AGA, DENND1A, CTBS, CALHM1, MRPL30, PLSCR1, RNF138, PIM2, SLC31A1, THOC7, RBPMS2, ATXN1, LYZ, PCBD1, ANXA4, NPLOC4, ACP3, CARD16, STAT6, SHPK, WASHC2A, GTF3C3, CD14, ADAM15, CD1B, NMD3, A2M, CBR1, ITK, ZNF684, ELP3, CRH, ALDH5A1, NIPSNAP1, CS, CHKB, INTS3, MPC1, APOOL, RFXAP, MLKL, FOS, GRSF1, ZNF597, TMEM183A, MTFMT, CNOT10, CDH2, DEK, PPP6R3, DBR1, MDH2, COX7B, GLS, TPRA1, MSH6, CD1A, PCDHGB6, ZBTB40, ACADM, UPF1, CKS2, SESTD1, AP3M2, SDAD1, GPT, AGO1, CLK2, PPP1R3B, PGD, RTKN, CLIC5, EGLN3, SOCS3, AKR7A3, RASA2, RAMP1, RABAC1, HARS2, MRPL1, SH3PXD2B, C5AR1, MACF1, DDX47, CYC1, MAOA, ALOX15, PLXNC1, MC1R, STARD7, MRPL15, NIF3L1, SYT17, VCL, FANCG, IL1R1, CCNH, ECI1, PAPSS2, PNKD, TLN2, SAAL1, CHCHD2, MAD2L2, SNX8, LRCH3, KHSRP, MS4A14, TMEM120A, MIEF1, COXFA4, ARAP1, SRSF8, SLC37A3, ITGB2, METAP1, CBX3, SERBP1, DLL1, FOXD2, SLC2A5, UQCRFS1, GNA15, GALM, DEDD2, AKAP1, ERAL1, FASTKD1, EXOC2, ETFRF1, MAPKAPK5, NDUFA10, TAB2, MDH1, IRF4, UQCRC2, PITPNA, DYRK4, TMEM126B, ARHGAP32, PLEKHG2, NDRG2, RPA3, PPCS, SEC22B, RAB7A, VNN1, BATF3, COX5A, EXOSC6, ADPRS, LEPROT, RAB33A, DUSP26, UBR7, GPD1L, CANT1, NECTIN2, BAP1, APBB3, DAP, FAM120A, ZNF317, ZNF93, MED22, SET, SPOCK2, MIF, CCL26, HSP90AA1, PELP1, BCAR3, ALOX5AP
Column: Table2.xlsx-Module_Scores-Unnamed_11

Genes (55): IFIH1, CLEC6A, NOD2, CLEC4C, NLRP11, TLR5, CLEC2D, NLRP10, NLRP2, LY75, NLRP4, CLEC4G, DHX58, NLRP12, NLRC5, CLEC4A, OLR1, TLR1, TLR9, CD200, NLRP8, NLRX1, CLEC12A, CIITA, NLRC4, NLRC3, CLEC9A, RIGI, CLEC10A, CD207, CLEC7A, NAIP, NLRP9, TLR10, NLRP6, CLEC4D, TLR6, CLEC1B, NLRP7, TLR8, CLEC2B, TLR4, NLRP13, TLR3, TLR7, TLR2, NOD1, NLRP14, NLRP3, CLEC12B, NLRP5, NLRP1, CD209, CLEC5A, CLEC4E
Column: Table2.xlsx-Module_Scores-Unnamed_13

Genes (485): CUL3, IFI27, PLCG2, PSMA8, LSM14A, STAT4, RAB7B, IRAK2, FGR, ITGA5, VAV1, TLN1, APPL2, FYB1, GPATCH3, NKIRAS2, TRIM41, EREG, UFD1, ILK, MUL1, CTR9, ZBP1, LTF, ITGB3, TP53, WDFY1, DMTN, TNFRSF1B, PTPRC, RPS6KA5, TGFB1, RSAD2, OASL, RIPK1, MAPK3, MYD88, EDA2R, F2RL1, IRF8, TTLL12, CLEC7A, MPIG6B, TXNDC17, ESR1, PAFAH1B1, EDN1, EDN2, RNF113A, CCL18, IL7, SAMHD1, ITGA2B, NOTCH1, TLR5, TLR4, IL37, OAS3, LEPR, IFNB1, TRIM56, TNFSF18, GREM2, IL4R, IL12RB1, NUMBL, TLR7, IL18RAP, TNFRSF1A, SPHK1, PTPN2, TEC, PHB1, CXCR5, NLRC5, FCRL3, BCAR1, ADAMTS1, PJA2, PIK3AP1, STAT5B, OTUD4, IFNG, IL34, TYRO3, RNF135, PELI3, CD74, IL2RB, FERMT2, NFKBIL1, CLPB, CDC42, RFTN1, CDH17, FLNA, TRAF2, LIMS1, LYN, MALT1, CXCR3, NMI, PTAFR, MX1, IRF9, TIMP1, IL17RB, CTNNA1, ARG1, SLC15A4, CDIP1, FERMT1, H2BC11, NFKBIA, RNF125, RIPK2, HPS5, CCR2, MADCAM1, SMAD4, IRF3, CXCR4, GPR35, NOP53, CCR9, EXT1, DHX58, RIOK3, TLR1, PSMB8, S100A14, ZYX, ADAR, IRF6, FYB2, ISG15, TRIM44, DOK1, ILKAP, SYK, SLC2A10, MAVS, XIAP, DAB2IP, YTHDF3, CLEC6A, C1QBP, ROBO1, PF4, ITGA6, TNIP1, PPP2CB, STAT3, IL33, GAS6, EMP2, TNFSF13B, CSF1, YTHDF2, PRLR, PSMA4, AKT1, CD40, TLR6, SASH1, OTULIN, ACKR3, CX3CL1, PARP14, CD4, CCL7, OTOP1, STAT2, ALPK1, AIM2, LBP, PTPN11, DDX60, YAP1, SH2B2, IL36RN, PSMA6, JAK1, CXCL11, IRF5, NAIP, NOD1, PRKCE, PLCB1, DCST1, IRF2, PADI2, C1QTNF4, NR1H3, STAT6, IL1RN, CXCL1, STAT1, CCR8, PLEK, ANKRD17, PSMB1, CSF2RB, CCL26, CXCR2, SPI1, VRK2, ECM1, ITGB6, TNFRSF17, IL13RA1, ZDHHC5, IRAK1, USP27X, ITGAV, SOCS5, GPR75, ZCCHC3, KLRD1, IL6R, LRRC19, ITGA7, ITGAE, RFFL, SLC33A2, RCC2, ADIPOQ, NLRX1, CCR4, TLR2, SLC1A1, TRIM15, ZNF304, CD36, TREM2, ITGA10, PTK2B, TRAIP, PTPRA, CLEC4E, IFNGR1, IL21R, CSF1R, ITGB1, ITGB5, CYBA, TRIB1, CLDN18, IL1R1, RRAGA, EPG5, TLR8, RAB11FIP2, IL15RA, ADAM10, IRAK4, OXSR1, IL18, PUM1, GFI1, PTPN22, CD63, NLRP6, EGR1, GPS2, ITGB2, IL15, TNFAIP3, NRP1, DEFB114, PSMB3, WNK1, TRIM32, DDX3X, ITGA11, TKFC, FCN1, MAPK14, COLEC12, PUM2, PLVAP, NOD2, ITGB7, ABL1, IFNAR1, IL17A, LGR4, RPS6KA3, TLR10, CCRL2, AP3B1, IKBKE, CD70, MTDH, CCR10, EPOR, NR1D1, CCL20, CACTIN, IL1RAPL2, HIPK1, RTN4, CXCL10, TRAF5, CD6, IL1B, MAPK1, SLIT3, TNIP3, IFNK, STAP1, CNTFR, DUOX1, ITGB4, CCR6, ITGB1BP1, TRAF3IP2, LIMS2, METTL3, PTN, IL1R2, IL20RA, TRIM6, TLR3, IL5RA, ADAM15, LACC1, CASP4, CCL17, CYLD, UBE2K, XCR1, ANGPT1, UMOD, THY1, TRIL, IL1RAP, ITGB8, ZC3H15, SLIT2, CD180, CHMP4C, FADD, TLR9, ARRB2, CCR7, TNF, PSMA7, ADAM17, HAVCR2, PSMB2, CD300LF, PSMB9, MAPKAPK2, LY96, TIFA, IRF7, CD44, WBP1L, IL7R, TNFSF11, KLRK1, IFNGR2, PHACTR4, PIAS4, MMP12, TICAM1, APPL1, HIF1A, PELI1, BMP6, NR1H4, CD300A, PYDC1, PYCARD, SEMA7A, LY86, IL17F, MAPKAPK3, CSF3R, TBK1, TRAF6, OAS2, BCL10, NOL3, TYK2, MBL2, WNT5A, CIB2, CD40LG, ADAMTS4, GHR, STING1, ZFYVE19, BPIFB1, BAD, JAK2, ACTN4, TRAF3, CCN2, IFNAR2, PRKN, COL3A1, TASL, FN1, CD14, IL6ST, MED1, CXCL12, INAVA, BBS4, LACRT, KIT, CCDC3, IKBKB, TNFRSF13C, PSMB7, PSMB5, CIB1, PRKCA, SHARPIN, USP15, CSF2, IL17RA, FLOT1, ACKR4, SARM1, SRC, IRAK3, PHB2, UNC93B1, SEC14L1, IL1A, GRAMD4, PSMA1, IRF1, APOA1, OAS1, IFI35, IL13RA2, PARP9, MKKS, FOXO3, ACKR1, NPLOC4, IL18R1, PRAM1, ITGA2, RELA, RPS6KA4, MYO1G, PSMA5, FOXC1, ADAMTS10, HSP90AB1, SCIMP, STK39, TIRAP, LOXL3, ITGA9, PDGFB, IL2RA, CCL16, JAK3, CCL23, AXL, FUT8, SOCS1, IL6, SPATA2, FERMT3, FER, CARD14, NKIRAS1, FFAR2, IRF4, MFHAS1, CCR1, LIFR, HPX, IL17RE, PSMB4, TNFRSF11A, CCR3, SH2B3
Column: Table2.xlsx-Module_Scores-Unnamed_15

Paper: PMC11769816
